Source: Rummagene, which extracts columns of genes from supplementary tables. Genes are given as human symbols even where the study used another organism, and not in the table's order.

Genes (6): C3 C7 C5 C6 C4A C2
Column: 12906_2026_Article_5258.nxml-Table_3-segment

Paper: PMC12906041
